Paper: PMC9430857 (part 1 of 2)
Gene lists read by software from the paper's tables and supplementary files (Rummagene). Names were converted to human gene symbols, whatever the organism studied; row order is not kept.

Column: spectrum.00717-22-s0002.xlsx-Table_S2-Unnamed_2
Genes (576): NUBP2 MIEN1 CRYL1 P2RX7 H2BC9 TMEM200B COL5A3 PTK7 CPD CHMP4B MCCC1 TYRO3 TTR GRIP1 LYZ ACTG2 NELFE SLC19A2 PYY TRIP6 SLC1A5 EMILIN1 RNF5 SYTL1 NR1I2 AGBL5 TNP1 ANKRD46 EPB41L3 MYH10 TSPAN1 NME2 RARRES1 SLC27A1 HDAC4 NEIL2 PCSK4 HES6 TTK GAK PITPNM3 RGL2 FMO3 REP15 UBL5 TNS3 LBP PON3 MYBBP1A MSLN P3H4 GIMAP2 GABRA4 ELF3 HEXD GALNT5 XKR9 ACSS3 SLC25A33 GALNT3 RWDD2B SMIM7 DLGAP5 CCKAR CYB561 MAGEF1 TMX4 SQLE ITIH1 ASB1 GNB5 H1-3 RAB5C PDE9A SLC51A COL11A2 ISG15 IMPDH1 TNS4 NOP10 DNAJC10 LRRC8E CTSC KANK4 IGFBP6 CAPN6 GALNT12 GMDS HK2 SDR16C5 PEX6 RPL36 CRAMP1 CHAC1 IYD TUBGCP6 MRPS34 H2BC12 DIAPH1 IMP3 LRP3 LCN15 SLC45A3 ID1 CA8 ERGIC2 SUMF1 TBC1D8B SLC75A1 EXOSC6 CYP4B1 CUX2 CARD14 SYT8 SNED1 NARF RPS19BP1 CFB FDXR ALG12 CXCL10 PTPRU TRAF2 HNRNPH3 LBH PALMD B3GALT6 GALT ANG ACVR1C ECHS1 TYROBP MTCH1 KLHDC7A PPP2CB IGSF8 NTN4 MROH1 ARHGEF37 ENSA CDA ABCG8 HMGCS1 HSD17B12 MATK HMGCR ANTKMT CREB3L2 FABP2 SLC38A1 GAMT TLE2 SLC22A3 PARM1 RFLNB GALNT2 CHLSN HID1 UNC119B MTTP SERPINB9 DLL1 EYA2 TCAF1 ARPC5L EIF4EBP3 HHIPL2 RHOBTB3 FHL2 SMPX CIITA AZGP1 SERPINB5 ACADS CDCA4 NCMAP MTHFR YPEL3 ADIPOR2 CA3 EVPL TIRAP MANEA ATP5F1D ATF5 ENGASE H2AC6 ALDH1L1 PRDX4 APOBEC1 IFI44L KCNK6 TUSC3 CREB3L1 HBB PPL RCC1L TTYH3 GPR153 PTMA MSMO1 SPHK1 CA12 THAP1 ATP5MC1 CALCOCO1 FIZ1 VILL BCAS2 PRKX SPP1 GCLC PPP1R14A DCHS1 FCHO1 SLC37A1 FAM110B RPL35A BCAS4 TMEM9 CIC PKDCC SLC7A2 SLC9D1 RIGI TTC39A PGCKA1 FGF10 SOX9 MAGEH1 TSPAN12 PFKL PROC EHF ACSF3 SLC26A7 PGA5 DVL1 BAG3 ANXA10 HTT GBP6 FAIM2 CYP17A1 SURF4 NAT9 SGSM3 MYRF TELO2 SERPINA1 WDR6 CGREF1 LRRC66 DHRS3 TOR4A GGCX ZMYM5 LRCH4 FCSK DECR2 PREX2 SRM MEGF8 IGF1R SFTA2 FOXA3 FMNL3 CHMP2A PSMC2 CYB561D1 ANKRD9 MAN2C1 UNC5B SLC9A2 C11orf42 GBP5 TMEM129 MYO10 TSPAN7 MYO1C CLDN10 TMEM139 FAM3D SGSM1 REX1BD ZNF703 TGM2 HTATIP2 TMEM120B NAALADL1 TF RBP2 GPER1 ITGA5 ZNF792 NOXA1 ENTPD5 ANKEF1 FAM177B LONRF3 GAS6 SLC6A14 ETV5 H2BC1 ENDOD1 TSPO TIMM17B PLEKHD1 JPH1 ADAM23 ANKRD6 TRIM8 ST6GALNAC6 SLC2A10 GFRA3 NANOS1 MUC1 HMCN2 TCN1 GMPPB BHLHE41 PLG TEPSIN ANXA8 TMEM87A PIN1 C6orf52 ZFYVE27 SLC18B1 SERPINA5 KLF11 CLDN18 FBRSL1 A4GNT GABRG1 ABCB8 PARVA FUS SULT1B1 AMBP COL5A1 PEG3 OBSL1 FIBIN SETD1B CDC42EP4 UBALD2 SLC27A6 ELAPOR1 ZBTB4 ADGRG2 SLC2A13 NTAN1 SERPINC1 RRAGD ITIH4 PNLIPRP1 NR1H3 CKAP4 NPR1 LAMB3 RND1 SLC25A20 SBF1 UNC45A GPR65 BRD7 CADPS2 FJX1 EPHB3 LPAR3 ZFAND2A DHDH TMEM263 PARS2 RNASE4 IFIT3 FETUB ATP1A2 GPRC5C KIF12 LFNG PCSK1 BCAS1 UBD CPT2 CD68 IGFBP4 SORCS3 MAN2A2 ADM2 CAPG ADO ASB4 C19orf53 TPD52L1 KRT18 IGFBP2 NOSTRIN ACSM4 KRT4 CD59 PPM1F CRELD1 OLFML3 CDO1 IKZF3 SPINK5 RPL22L1 PDE6D ZNF516 RAP1GAP BCAT1 CCNA2 SLC35A3 CHGA SLC7A4 ALDH7A1 YDJC ANKS6 RHBDF2 AACS RFLNA JTB NR0B2 MAGED4B EPHX1 HCCS LMCD1 AQP2 MARVELD1 SYTL5 ABCC5 GAS2L3 IGFALS DIPK1B PGC F2 RBP4 ANKRD10 RNF149 SLC60A1 OSBPL5 C8orf33 DAO MIGA2 POLG ST3GAL1 AQP5 GALNT10 PHPT1 CREB3L4 RPL29 CD247 TC2N CX3CL1 BCAM SYBU MAFK SLC38A10 PCP4L1 TAC4 IQUB TBCD F10 SHROOM3 PNLIPRP2 GALE ATOX1 RABAC1 MMP11 LDLR TMED10 ADAMTSL4 FBN2 NELFB ARHGAP45 TLNRD1 ANXA5 IMPDH2 SCARF1 ZFAND1 MMP7 ELOVL5 SLC1A2 FMNL1 KCNN4 FAM174B KIAA0513 SDF2L1 ARRB2 SYNE3 PSAT1 SEC61G SULT1C3 ADRA2A B4GALT5 SPHKAP SPDEF RNPEPL1 APCDD1 COX6A1 ABTB1 PLCE1 UGT2A3 F5 SH3BP5 UBE2C TSPAN14 PC DHRS4 HK3 RNF150 HSDL2 KLB GFPT1 INTS11 HSD17B6 FABP6 C1orf21 HP BZW2 PHGDH SLCO2B1 MKNK2 GCNT3 ALB TRAPPC5 PPP1R3D FGFR4 FOXA2 BCL2L2 TFF3 ATXN7L3B KCNK1 CKAP2 CAVIN3 NME3 DEFB1 ACSS1 SYNGR1 DPM2 PKP1 CUL9 KLHL26 ATP5ME TM4SF1 INSIG1 SREBF2 ADAMTS15 FGB LOXL4 TERT RND2 STC1 PSME2 MX2 CAD PTGES ABCG1 MTCL2 TRIM31 BCL2L15 INF2 ENO1 DYNLRB1 TNFSF15 LDAH SLC28A3 ZNF276 FKBP11 SLC25A29 LRATD2 FAM107A TCIRG1 ETV4

Column: spectrum.00717-22-s0002.xlsx-Table_S3-Unnamed_2
Genes (971): UBQLN3 INSIG1 EME1 ADORA1 SLC44A4 NHLH1 CFAP184 CCNI SFTPA1 H2AC18 FGF10 ARHGEF39 BNC1 FDFT1 DPP10 MUC13 DSC2 MMP3 ANO6 ZNF710 MTMR10 SALL3 DTL GPRIN1 HOMER2 MELK TMCC2 SELENOI CCDC60 TAS2R4 SNRPE MYH1 OR4N5 CLIC6 PTPRR FAM181B SPTLC3 TFAP2C GALNT15 SLC32A1 FLVCR1 SIX1 H2AC6 OR12D3 UBQLNL TCAP FOXI1 SERPINA5 SLC9A2 APOBEC1 FAM13B PLEKHG6 ASXL3 SPPL2C ANKRD34B ZNF829 CBLN3 LGI3 NR1H4 LRRC19 SPEF1 ADGRG6 EPCAM RMI2 PI3 ARHGAP21 CPLX3 RAI14 KY CAD AMT OR4K17 B4GALT1 TNNC2 HAPLN1 ENPP7 MC2R SYNPO2L FBXL4 TPX2 NAAA KRT82 MAT1A HOXD13 C1orf21 PLK2 DUSP1 GPR179 KCNJ13 SLC22A7 OR5AS1 SMOX ASB5 PCDH10 SAMD14 PCDHB1 SPTB ASPM HMGCLL1 CRP KIF22 C10orf71 EAPP H2BC12 ATP2C2 TOB1 CA1 TMEM86B SLC30A1 AREG CHRNB2 CKM MCM2 CTSK PAPPA2 SPOCD1 AQP9 KCNJ6 JPH1 DSG1 TMEM132B OR1J2 FNDC1 HJURP CPT1B GSDME FAIM2 PTGIR MYOZ1 OR5V1 PTCHD4 PRR11 APOA4 PPP1R3A ZNF831 CASQ2 SCN4B OR5M11 CD5L AHSG DCHS2 PBK DDX60 TOM1L1 TRAK2 SCRN1 SLC25A20 CREBRF FSHB SAR1B SYAP1 HHLA2 B3GALT5 PLLP DNAJC21 OR10V1 KDSR NCLN UHRF1 DHCR24 HJV ACSM4 NPEPPS DCX OR11H4 OR7G3 CENPT RBP2 PRR15 EPHX1 TUBB2B FMO3 MIER3 OR2M4 CPN2 OR10G3 HS3ST5 ABCG1 NFKBIZ TMEM26 BTG2 SSTR2 TRIM46 CARNS1 GUCY2C OR5D13 RYR1 RNF213 DNMT3B HTT DLX2 SKOR2 ADRA1D CDC25C FGF23 FAM124A HTR2A PLEKHD1 SEZ6L BTBD1 CCNB3 TRIM36 CNDP1 OR5C1 RHOU KAT2B EIF2A TSPAN3 FABP1 HEYL NTS THAP5 ATP5MC1 CTC1 TIMELESS TAAR2 BEST1 ZIC4 ADAM21 SV2B GC SLCO1A2 IYD MACROD1 FAT2 NTNG2 SPATS2L KCNJ5 VASH1 INTS11 FRK SACK1B E2F8 TNFSF8 PLA1A ENAM RAB11FIP2 PARP9 SMPD1 TM4SF20 ZNF790 H4C13 HROB SMIM19 DYNLRB1 PRMT8 DISP2 GPR156 SDC3 SLC6A19 MGAT4A RETNLB KCNJ14 ADAMTS15 CNIH3 ERCC6L TEDDM1 PRRT1 SLC35E4 NXPH3 PCK1 DRAXIN SOBP GTSE1 SPINK5 CHRNB3 ZNF232 AQP2 CDHR2 NUTM1 NR3C2 MYO18B LTB4R TMEM109 ENPP2 DACT2 GDF10 RBP3 CCDC116 RECQL4 EHBP1 TXN MMP9 TAPT1 SBDS PASK IL12B PDE8A APPL2 IL5 MTHFD2L SLC10A2 OR10D3 LYZ AKR1A1 PITPNM3 KIF18B KMT2E OR2L13 CYP51A1 HMGA1 OTX2 RBM46 TTR MAPK6 OR52H1 RCAN1 CACNG7 SKOR1 BACH1 OR5AR1 SLC13A1 SUMF2 FOXRED2 OR6C3 SAV1 GPR162 KCNK13 CHRM1 BNIP3L CUL9 CCDC121 SLC15A1 MTFR2 ZBTB16 FOXM1 CD209 SLITRK3 DMP1 C11orf42 PLA2G2F OSR2 SLITRK6 TMIGD1 KANK4 SH3GLB1 CA3 PTPRB NEFM TAAR9 ANKH C6 GALNTL5 SGPP1 KIAA1549L SFI1 AMHR2 DHRS4 ABCA1 ATCAY KCNJ10 GCM1 DDN H2AX ADGRG3 CLDN18 GRB7 CYP24A1 HRC SSUH2 FAM89A FBXO8 SHF TM7SF3 TBR1 TWIST2 FBXO43 APOF OXTR KCNA2 GRM1 ABCB8 ANKRD1 NPY1R ESCO2 RPTN AMDHD1 OR52E2 NEUROD4 H2BC15 SAA1 UNC13D HBB GPRIN2 CNOT6L GABRG1 LRP4 SERPINC1 TNFSF15 GPR15LG PLCB2 GFRA3 MC4R DPY30 TRPM7 ACTC1 ISOC2 CBX2 ZFP42 GMNC ESR1 CHRNA6 GABRP SEMA6A FOS MMP12 OBSL1 NOL3 CTPS1 RRP8 KLF6 POC1A MRC2 NAMPT NPY5R ZNF114 ADCK2 STK3 FSD1L PDIA6 TAS2R60 RAVER2 RDX B3GAT1 KPNA2 ABHD3 LGR6 ATP6V1G3 OR10AD1 CTCFL EXPH5 SURF4 FBXL3 XIRP1 MS4A12 ROCK2 ATP1B4 RHBDD3 SLC46A3 SLX4 ITPKC OR9G4 STARD4 HIC2 SALL4 HCFC1 DHRS7C LRFN5 RHCG VSTM2A OR9A2 CITED2 MRM1 SETD1B ADAMTSL4 CHMP2B CACNG4 TRMU GP2 IRX3 SH2D5 TUBGCP6 HOXD9 APOA5 CAMKV KIF4A FUT2 ZFHX4 HP SERINC3 TMEM252 UBE2C OR52E4 LDLR SOX30 RHOA ZNF800 SLC4A7 CDC14A OR1N2 CYP1A1 CEP120 KTN1 EXOC5 AZGP1 TUBA1C CXCL8 CAMK2N1 KL BATF2 KCNC3 SPINK1 KIF11 SLC27A2 MLC1 FCHO2 SULT1B1 UCP3 PPP1R14C GPR151 EXO1 OR51F2 GAD2 LBP GRIK4 SQLE GPC1 CCKAR RDH12 C9 ALB OR52L1 CDK1 PPAT MSMO1 C9orf85 GPR85 EDARADD KAZALD1 ADAM29 NUDT4 CSNK1G3 ZDHHC22 PTPN5 ANKEF1 KIF18A CLDN4 HS3ST2 RBIS SPATA31H1 PM20D1 ZNF804B DUSP26 RAB11A SCAF1 OR5I1 CBLN4 LRAT GALNT16 ACADL SLC6A4 F2RL1 ACTA1 NOVA2 OR10AG1 ADCK5 BAG1 NKAPL CCDC185 KIF2B SPATA31G1 TNFRSF19 XPR1 OR6N1 NEK2 CRNN EXTL1 C2orf78 SERPINA12 GTSF1 SIMC1 FOXD4L1 C1QB OR51T1 FRMPD1 NCKAP5L ARL4A TLR9 TMEM143 PARP15 PPL SLC39A3 PALM3 PTX3 CNIH2 GP5 F2 LAPTM4B KLHDC7B LGALS3 RAPH1 SH3D19 PTPRZ1 INSR USP51 MGAT4C OR10K2 KLHL31 SPEM2 EPHB2 UPK3A TMEM116 GPR26 PLAT SBK1 HRG EFNB3 SLC5A12 CLDN16 ESRRG MXD1 LHFPL4 EREG FCSK APOD DTX4 ZIC2 SLC1A1 PLXNA2 SDF2L1 CBFA2T3 CNGA2 PARP10 NLGN4X RHOQ SLITRK5 DPEP1 C4BPA NKX3-2 KAZN KCNJ9 ABCG4 RLBP1 PLEKHA1 H3C6 GP6 NLRP4 TTC9 KATNAL1 KLF4 MYBBP1A CEP55 OR8D2 CCL11 KRT5 TMEM59 IL10 VNN1 STAC3 CCNF SPPL2A CASQ1 GARIN4 TENT4B KCNV1 CDCA5 CR2 ADGRF1 CCNC TDRD6 BMP10 ARHGAP42 MGMT CIITA ASCL4 BAHCC1 PGAM2 PDX1 SLC41A2 OR6Y1 RGS12 PCDHGC5 NOS1 GATA4 STK17B SRM DOK5 LRTM2 BHMT2 NIPBL HAO2 PLIN5 CAPN6 COL5A1 PKDREJ MAPK8 CYP2W1 OR8D1 TIMP4 FIGNL1 GJA10 KIAA1755 RND1 KIF15 BDNF SLC19A3 GIMAP2 GDPD5 MLXIPL CCDC186 XCR1 KLRG2 CDC42EP4 MFAP3L NMUR2 SHISA2 SGK1 ATP6V1B1 ATG2B KCNG3 NR0B2 SPP1 ZC2HC1C CRACR2B TFF3 GAP43 CCL5 FN3KRP GYS2 SFRP2 SDR16C5 KIF20A STRBP B3GALT2 NAA40 SLC38A3 HDGFL1 PPP1R1B CYP17A1 FAM162B SOS2 HEPACAM ACE2 ATP10B STAM2 FNDC4 GRK7 GDPD1 FUS OR2B6 NDFIP2 PCDHGA2 TMCO1 RFLNB ZNF311 RBP4 BRAF DHDH OR10J5 NPC1 BPI RAB39A SALL1 PTPRG PRR30 ZSCAN10 LMOD2 SLN SFTA2 ANKRD16 UPK1B RABGEF1 ANTKMT OLFM3 TYSND1 OR56B4 SECISBP2L SPTLC2 SPAG5 C3 H2BC18 XK ARSA EFHB MEGF8 ACOT4 HMGCR GAD1 OR52J3 YDJC MFSD2A CHRM4 KRT1 KBTBD12 C21orf140 TPCN2 IFNG PARD6B TBC1D15 LGALS2 RGSL1 TMOD4 ELK4 OR4K13 E2F7 GPR83 GRM4 SLC2A10 KCNN4 TWF1 OR4X1 SP7 OR6P1 DOCK8 MALT1 APC ID4 JUN COX5A MOS OR2S2 ESPL1 SNX14 PRR13 FGFBP1 CPNE8 CYBRD1 PPP1R15A ENO3 PPP1R3F OR52R1 LRIT1 CDCA3 SPO11 H1-5 PKN2 GPRC5A HS3ST3A1 C1orf56 RGS4 BICRA DLX3 ARRDC4 HMGCS1 OR11H7 ENTR1 ZSCAN9 PEG3 SERPINB7 FAM177A1 ADGRE1 PAQR4 GPLD1 DDIAS TBX18 WFIKKN2 UBTFL1 SCNN1A TMTC3 DPP4 NLRP12 TDP2 MAP3K19 TBCD MS4A1 DENND4B TBC1D22A FAM114A1 USP26 APOC3 FBXO48 LMOD3 ASIC2 EBF4 CD4 TAS2R39 BCAN TAF1C TCF23 MEP1B HSD17B6 FGB MYOT TMEM215 SC5D RETREG1 SLITRK1 TOX DCAF12L2 PDCD10 AQP4 TEX15 PROP1 XYLB POLD1 A1BG IL21R MME AURKB CPO OR5B17 TAS2R3 CDS1 SULT1C3 CXCL13 RP1 CKAP2 SFRP5 ZDBF2 FDPS TM6SF1 FGL1 CACNG3 MAP1S LRFN2 TMEM8B VXN NR1D2 CROT FBXO30 CENPF NLGN1 OR2G3 POU3F2 SDSL PLK1 PRKG2 TMEM236 DTX3L RHOD MB21D2 DSG2 GEN1 ZSWIM9 PKD1 TMEM213 OR6K6 SLC36A4 DCLK3 MYPN GSTM4 VSIG10L CHAF1A WNT2 MYH13 MRAP2 IFRD1 HTR1D PIGR MAP3K14 PSRC1 ZBTB32 SLC4A4 SEPTIN4 CENPO DHX34 SLC35G1 SLC17A7 BLNK KRT74 CLVS2 NET1 ACTL7A TKTL2 TSPAN1 MMP25 C9orf152 NPAS4 JHY STS GSDMD LHX1 MANEA ABRA GNAI1 PRX HMCN2 CDCA7 EGR1 ADRA2C ZC3H12B ONECUT1 CCNB1 TOP2A SENP6 OTOL1 LIG1 ERICH3 FOXN2 CXCL9 POF1B

Column: spectrum.00717-22-s0002.xlsx-Table_S4-Unnamed_2
Genes (420): TPPP3 PSD EEIG1 PPP1R14C LYPD6 PTPRCAP NDRG2 H2BC12 GRB14 CYP4B1 CYP1A1 CORO1B SELL HOXA6 LPXN HBB CD19 IFNG EHF MGMT B3GALT2 BCAS1 SMPX WBP2NL TFCP2L1 CXCL13 CD1D GZMA CITED1 CD53 MECOM ROR2 CRLF3 GPRC5A DUOXA2 PPARG CD27 GP2 CCR9 AGR2 STK26 SGSM1 CNNM2 CHI3L1 KLRK1 CD5 CLDN8 CDA CAPN2 CA3 BMP3 C1QL3 HOXA5 SERTAD4 ANXA8 SERPINB5 STAT1 REP15 UBD GSDMC GLUL MPZL2 PRF1 KCNJ16 TMEM236 TM6SF1 SLC30A10 FABP2 PKIG RGMA TBX21 RYR1 MYO5C CD3E DPPA5 TPH1 TSPAN7 AFF3 SYT12 AMIGO2 ICOS ISG15 TM4SF4 MUC13 PFN2 GZMB CD28 CR1 NUP210 CD109 CHGA EPHA3 AADAT NPM2 MAGEH1 LRP3 PLCB4 CORO1A KRT4 DAAM2 CILP CD3G PI3 ENO3 FMO1 ADAMTS2 JAK3 CDHR5 APOA5 TRAF5 ITGAL HOXA7 NQO1 PRDX6 RNF213 RASGRP1 GBP1 LVRN AMOTL1 RETNLB CFB ARHGAP4 SLC1A1 ATP1A2 ARHGAP45 CRLF1 STK38L TTC39A GCSAM RCAN1 PPP1R3A CAMK1D OLFM4 TYRO3 RASAL3 IRF1 PHYH GNAI1 YBX3 CARNS1 GJA1 TMEM100 TNN KLF4 ANKRD22 CPO SPP1 GBP6 CASQ1 NCF1 PADI2 SGCA PFKM GATA5 HMGCS2 IFIT2 PKD2 FXYD1 VILL IGFBP5 SLC51A MAP4K1 MS4A1 TNFAIP3 PGM5 PTGS1 PLCD1 SFXN1 AQP3 ELL3 ABCG8 TNNC2 GFRA1 F3 CD2 APOC3 SELENBP1 ANXA1 TMPRSS4 DIRAS3 PALMD VNN1 ELAVL2 LTB FHL1 PLP2 GIMAP1 SLC43A2 CXCL9 DMBT1 CD180 MX2 ANGPTL4 CFAP47 TRIM5 PDZRN4 IRAK2 CCR7 NDRG4 UNC5B NR0B2 KCNIP4 ASB2 EPHB6 H3C6 S100A1 SLN FAM13C MYH13 CA2 GLS APOA1 H1-5 TRAT1 ENDOD1 GPR174 IKZF3 DDIT4L COPZ2 SPARC GM2A ZNF385D GGT1 PVRIG SLAMF6 TCAP CWH43 RAB3D NOX1 MS4A2 TSPAN1 CHRD ZPLD1 MOGAT1 CD79B ITGAE DUSP2 ARHGEF9 SLC28A3 OVOL1 SKAP1 CAMK2N1 HAND2 LCP2 PRKCQ ZNF555 CALHM6 GBP4 SAMHD1 GCNT3 CKMT2 IFIT3 F13A1 IL7R PTGFR SDK1 APOA4 TBX3 LGALS1 MYL2 TACR2 CKM TRPM6 SERPINB9 UBASH3A SCD MMP9 FAM151B HTR1B TPMT PRKAA2 CHGB CRTAM DKK3 DDR2 SHF PCOLCE SASH3 CCL20 SEMA4D JAKMIP1 WFDC1 EMP2 CREB3L3 ZC3H12D FCMR CCL19 HCLS1 RHOB PNLIPRP2 P2RY1 LCP1 RAB3B PLAC8 DNAJB5 TNNI1 NUAK2 AOC1 CLEC4G ST6GALNAC6 IDO1 EPHX2 CD3D EPM2A FAXDC2 UCP3 PCSK1N PPP4R4 DPP4 ADORA3 RBP5 NUGGC CST7 SEMA7A SLC6A4 CXCR4 MYOZ1 SLC2A6 THBS2 RAB23 RASL11B FRZB PLA2G2D MTTP TCF7 SOAT2 IL12RB1 H4C13 PRICKLE2 VSNL1 VIPR2 CCL25 B3GNT6 LEF1 TAAR1 GPX2 NAALADL1 ACTA1 PRKCH CD247 CXCL10 GBP5 LARP6 OLFML2B PPP1R14A SCIMP NLRC3 ANGPTL2 TNFSF11 GAL KERA DUOX2 RASSF5 XKR9 GIMAP2 VAV1 MMP2 PITPNM3 AOAH NME8 MSMB LIMD2 DDO ENAH PIGR XPNPEP2 IL21R PDZRN3 KLHL6 DAO LBP CADPS2 CD8A CST6 ECRG4 KRT18 MYOT SLC6A14 SDSL GALNT8 TMOD4 DHDH COLGALT2 SLC51B FAM3D IL4I1 TSKU ISX CYP2B6 GPT2 CD59 TCN1 LCK TMEM253 KIAA0408 MACC1 SERPINB10 SLC16A1 POU2AF1 MYH3 SLC2A2 GBP2 PARM1 PCDHGB2 MYO1G NOS2 BPI SERPINB2 CLEC17A LAMB2 GPSM3 A4GNT CES3 GUSB CA1 BCL11B PGAM2 RSAD2 CR2 MAP1B

Column: spectrum.00717-22-s0002.xlsx-Table_S5-Unnamed_2
Genes (226): CPT1B FMOD ADGRF1 ACTA1 LDHD CYP4B1 PRKCQ TC2N GABRG1 MAT1A APOC3 DPT EMB NSUN7 ZBTB16 EVPL MMP2 PSD PC PADI2 ACTG2 CXCL9 ATP5MC1 FUT2 MUC20 MRC2 HP IL1R2 TDO2 PROC MMP1 TMEM109 ACSM4 MT-ND2 RAB3B ELL2 OR52J3 BCAM CAMK2N1 CREB3L3 MT-CYB CHI3L1 EAF2 TTYH3 SERPINB10 PIGR TMEM107 CNN1 STEAP4 SLC5A6 SLC15A2 PPL LAMB2 MMP3 PABPC3 ITGA5 UGT2A3 CIDEC FAM184A DMD NDUFB2 HBB PFKM FLNC SPP2 FHL1 PDK4 SYNM CLEC3B PFN2 ASS1 CXCL14 SH3BGR FABP2 TPM2 SLC5A8 FAM151B EPHA3 CKM THBS3 SERPINA1 SDR16C5 FAM3D PAPPA2 CA2 NOXA1 KCNMB1 HGD CCL28 CFAP47 ME1 ZNF800 TAT MYOM1 PITX2 REG4 ID4 ACACA PRAP1 TMEM82 PON3 PLA2G12B AADAT SMPX PLIN4 AMACR HPD SLPI RETSAT MS4A12 LMAN1 IGSF10 RNASE6 GNLY TAGLN HSD17B6 SUSD2 FOS ENHO NTM ALB ALDH1B1 SRGN HSPB8 CCDC82 RBBP6 IGFBP1 COX7A1 AOC3 FAAH CRYAB CEBPE SERPINC1 PRICKLE2 MLXIPL TRARG1 F10 EPHX2 A1BG DPEP1 MSRB3 MMP12 AMBP ACE2 UNC45A FCHO2 CD36 APOA4 MEP1B ACTN2 RFX7 DMPK CHST1 COL8A1 FUS ACTC1 CXCL8 SLC36A4 SEMA3G CSGALNACT1 ALDOC MTTP ELK3 DNAJB5 ABAT SLC66A3 GALNT3 MT-ND5 MMP9 P2RY13 SLITRK6 KLHL31 MT-ND1 LIPE FIBIN FCSK CIDEA IGFBP6 ATP1A2 MYC MMP13 KLB FABP6 KCTD14 TUBA1C HMCN2 BPIFB2 ZBTB47 ABCD2 GCNT3 SLC28A3 F2 SYNPO2 CCL20 HPX GDF10 HIVEP1 FGFBP1 APOBEC1 RCAN1 RGS18 PBLD DES F9 SOX9 LGALS2 MGLL SPEF1 SGCA POPDC2 RYR2 SERPINB2 APOA2 IL1A GUCA2A PI3 ITIH4 MT-ND4 CA3 TPST2 SMTN CSF3R FGB PARP15 SPINK4 SUZ12

Column: spectrum.00717-22-s0002.xlsx-Table_S6-Unnamed_2
Genes (181): EMB SDR16C5 CPO SLC2A6 RNASE6 DUSP2 SLC28A2 SLC6A4 ABAT FCER1G TBX3 CSRNP3 CYP1A1 DEFB123 CDA SLC16A1 AS3MT ALOX5AP CES3 TYROBP RHOV TPH1 CFH CCL19 FABP2 LIPG SPN KCTD17 NCF1 C4BPA CD69 SLC15A1 MMP3 HCLS1 VNN1 CA3 BMP3 NAAA IFIT3 SRGN ACE2 CCL25 UCP3 APOA1 SLC5A12 TMEM252 ADORA3 MMP12 PLA2G4F SLC30A10 DAB1 AHCYL2 PRDX6 SPP1 TPMT NAALADL1 UGDH ROS1 ENDOD1 SLC5A9 RGS18 CYTIP CREB3L3 CHGB SLC10A2 DAO TRPC3 XPNPEP2 MEP1B SLC6A19 CD8A AIF1 OSR2 PLXNC1 LRAT PPARG DNPEP OAT RGS1 SUSD2 TRAK2 CCR9 TM4SF4 ME1 TCN1 TAT NR1H4 MTTP SFTA2 PARVG PIGR MZB1 DPEP1 CXCL8 RETNLB SLC35G1 NTS ASS1 PDK4 TM4SF20 GSDME DPP4 PRAP1 MME STEAP4 CXCL9 SLC1A1 FABP6 XKR9 FABP1 APOA4 HSD17B6 C2 SCIN FAR2 FGF19 RNF180 TMEM86B HAVCR2 HK3 OTC TRIM31 GPT2 CFB AGPAT5 APOC3 CA2 PNLIPRP2 IL7R CD101 SLC5A1 HKDC1 CD48 PLA2G12B SLC5A8 ATP6V1B1 SLC27A2 MFSD2A GPRC5A KCNK5 GGT5 KRT85 F13B CORO1A TRPM6 GSDMC C3 LYPD1 SEMA7A CRYAB FLVCR1 PLA2G2D CA12 UBD MMP1 CEBPE CFI H4C13 CA4 PRR15 IDO1 SELL ACTA1 CXCL10 ACE SLAMF7 TTLL1 TLR7 LEAP2 TFF2 ADGRG6 VNN2 MMP9 LYZ DOK2 GBP2 CCL8 CYP2B6 CSF2RA MEP1A ABCC3

Column: spectrum.00717-22-s0002.xlsx-Table_S7-Unnamed_2
Genes (823): GXYLT2 KIAA1671 ACOX1 RNF213 OAF GFRA2 PTPN13 LOXL1 SMPD1 ANGPTL2 ANXA5 ARL4A ISM1 DMRT2 AIFM1 CAPN13 PEX11A NME2 PRSS35 ADIG CD151 DHDH TMIGD1 PSMG3 MALL CDKN2B PON3 BNIP3 SLC25A1 CDHR2 CDCP1 ANKEF1 ASS1 SCIN ENPP2 GZMA MUC13 CSF2RB MKI67 RAB3B MEOX2 SPSB4 CAV1 LBP GPRC5A FRK SERPINC1 EBF3 MYO5B PHF20L1 UQCR10 SLC30A5 RFK DCN SLC5A9 ITIH3 ANXA6 GJA1 ABCC1 PPARGC1A ZDBF2 SLC25A36 DUS2 RRAS RGS22 WNT2 MYOC GATA3 CGN SOX9 SLC22A3 PGRMC2 MACROD1 CHST3 HOMER3 LCN2 SCARA5 ANGPTL4 AOC1 PPARG NME1 GSDMC UNC5B GDPD1 PACS1 ADI1 ECHS1 SYT5 KCNE3 IL1RAP PLAC9 ODAD4 MPC2 DYNC1I1 COL5A2 UBE2QL1 C1QTNF1 PARP9 NEFL CCL20 MMP9 AGA MRC2 CABLES2 TBX18 PALMD LIPA HPGDS SDR16C5 OLFML3 RBP4 ISOC1 CA5B HSPE1 CLCA2 HK2 ITGB4 CAT HHIP PRR5L FA2H NRIP3 ASIC2 SCNN1A ELOVL7 STAT5A TMEM17 AOC2 CYB5B PROCR PLEKHM2 FIGN STARD5 LIPE ARHGAP31 ELOVL5 ADORA1 COL1A2 ELMOD3 TRPM6 FRRS1L ROS1 PCOLCE2 IDH1 DHRS7 PTGER3 PGK1 RAPGEF4 GAMT PEBP4 CD59 MARK1 PTPRR C1orf54 CPXM1 ALAS2 PTCH1 SF1 CD99L2 SLC2A4 DNPEP FMO2 ENOX1 DUOX1 ARHGAP32 ATF5 S100A8 SNRPN COL5A3 NPR1 KCNB1 ME1 MMP25 GALNT11 TCF7L2 FOS RHBDF2 CA2 CST9L DTX1 KCTD14 SLC7A10 MGLL DOCK5 PTPRU POGLUT3 LRPAP1 ZNF423 SPR PPARA FXYD1 GDF10 GYS2 NOX4 TMEM116 CTSC SHROOM3 ACACA TNFSF10 TMEM218 TBC1D20 CDHR5 OAS2 P3H3 NHERF1 MT-ND1 PTGIS EGR1 CHRM1 PAPPA2 FKBP1B SLITRK6 THBS3 EPS8L2 GCK KRT85 HOXB13 F3 NTM ETFB G0S2 CCN2 PIK3C2G SLC25A17 PLEKHF1 TMEM25 MTR CCDC62 PLEKHA6 SLC25A20 CCDC120 ACADSB PCBD2 CR2 EHD2 PDGFC CFAP47 GPX8 PDHA1 LAMA4 MAP4K4 ANO5 ZFP2 GABRR1 TP53INP2 MAGEB16 GBP5 GFPT2 ARL6IP1 AGPAT1 NHSL3 ACER2 SMPD3 TRIL LDHB PSAT1 UQCC3 PER3 APOBEC1 HOXB9 TMEM109 ASPA DUSP1 PHYHD1 AKT2 FZD5 ATP6V1C1 PPP1R14C PNPLA2 TMEM237 SNTB1 BBLN CDO1 PDGFRL PPL VLDLR TUBB2B NCOA6 SVEP1 MYH7B NRBF2 PHACTR2 PRSS23 HBB WT1 MESP1 SERPINF1 GABARAPL1 TRIM36 KLHDC7A FGB TNK2 CRYAB ZNF706 KRT4 STEAP1B TTC23 PARP14 SPARC GNPDA1 PTPRD COL14A1 CLMN AOC3 DSC2 EFNB2 COX7A1 CXCL9 MMD SCPEP1 TARBP2 CDS1 DLAT CIDEC SPECC1L TSPAN12 RABAC1 BMPER HMGA1 P2RY14 TFPI FBN2 TSHR KLHL31 MFSD2A PHLDA3 ACSL1 KRT13 AGTR1 SACK1B ALDH7A1 PDE1A TNS4 KLF10 DCLK3 DUOXA2 MXD1 MEDAG MFAP5 CEBPA USP5 TMEM182 PLCL2 LOXL4 MFNG POR GNG11 BMAL2 MT-ND2 PAM CNIH3 ACE2 SLC15A2 AZGP1 PHPT1 ACKR4 LAMB2 KCNJ16 MDFI ADAMTS1 TMEM141 IGFBP6 QKI EMB FMO3 ABCD2 PTPRE TUBA1C PEBP1 FSD1L BAIAP2L2 PRPSAP1 SYCP3 EFHD1 SLC16A7 CTIF GBP1 FBN1 LYPD8 TALDO1 PGLYRP2 RDH16 SPN SLC38A10 TCN1 ESR1 DDO ZFHX4 GRIA2 TWIST2 EAF2 PFKFB3 PARVB PECR SCARF1 UBE2L6 PDK4 ADRB1 HSH2D SLC1A5 PRAP1 ADAMTS5 CCNJL AMPD3 SLC19A3 SFRP1 ATP5MJ ACKR2 ADGRF1 TNFAIP6 SYT13 HSD17B8 INSL5 APOE CA7 ABHD15 PCYOX1 PDK1 SLC25A22 BCL2L13 SLC25A34 GATD1 PTK2B MMP19 RCAN3 ADAMTS4 CECR2 PCCB EBPL TKT AHSG CCR10 ACKR3 TRIM31 PNLIPRP2 RAPH1 ADAMTS16 F2RL1 MCCC1 LAMC3 PGR DSP GAS6 PKD2 ANTKMT TMEM245 BTG2 PFKL RETNLB RDH5 HNF1B AZIN2 PANK3 SURF4 CSRNP1 ANO10 HVCN1 F13A1 THBD HPX AR QDPR ALB CAV2 PAQR6 MAN2A2 SMIM7 CLCN2 SCG2 BCAP31 ACADL APOL6 SSX2IP EPHX2 MDFIC MID1IP1 INVS GSTO1 LRP11 HIP1 OSR2 PARP15 HOOK2 SPHK1 NR3C2 SLC22A16 ACO1 DMD COL4A1 XK TRPV3 PRKG2 SMPDL3B PCDH1 HAVCR2 ANO4 DSE HSPA12A CAVIN3 SGCB S100A1 ADHFE1 CPAMD8 GFOD1 PRICKLE2 CARD14 TECR PPAT ELF4 GHR MC5R GRB7 CIDEA TENT5C PLPP3 ACVR1C CNRIP1 MPDZ TTC22 NUAK1 ATG7 BMP1 SMPDL3A GPC1 TM4SF20 MLXIPL CA4 SEMA3E CLDN23 RAPGEFL1 RTRAF ALDH1L2 SELE UCP3 PRRG1 FAP PTGES ACAD8 CAMK1 GPR180 TAPBP RTL6 SOD1 ITGA4 ADGRE1 TENM2 ADIPOR2 PLIN4 ALDH9A1 SQLE CROT HNF4A MYO5C ANXA2 COL4A2 KYAT3 TTLL6 RNASE4 B4GAT1 EHBP1 RNF144A HSD11B1 FBLN5 CD3E SGCA TMEM38A S100A12 PSMC3 TFPI2 KRT5 HES4 DNASE1L1 CIBAR1 ASB5 PYY PARK7 UBD HADH AP1S3 DHRS11 GFRA3 XYLT1 TMEM236 PRXL2A ATF3 TET3 TMEM171 CLEC3B TSPO CITED1 COPZ2 CD209 VEGFB FBXW5 NAALAD2 NOCT PAICS KLF11 ARSK EPB41L3 IGFBP4 KLF15 ADAMTS9 KCNJ2 CLDN8 IL11RA PLEKHG6 CCN1 GALNT16 SGPP2 TNP1 TMEM205 MEP1B CASTOR1 LY75 LETM2 CLIC5 DGAT1 OAT FITM2 EPB41L4B GABRE CRELD1 VIPR1 BTNL9 TINAGL1 STAP2 HCAR1 SGK2 PLS3 RGS5 ACSS3 SLC25A33 ENTPD8 FZD4 MICOS13 PCMT1 SESN1 RHBDD3 OGN CHRDL1 GABRA2 BTC CD69 HHLA2 CARHSP1 LIAS LGALS1 FN3K CA3 PDHB AGXT2 HTRA3 ETFDH GRHPR SLC7A2 GASK1A FIBIN SFN DPEP1 THY1 EBF2 NEK3 COPS8 BCAM GDE1 PTPRZ1 GALNT15 ADAMTS15 HSPD1 PSPH LIN7A GADD45G PC FAM167B MISP HOXD8 GGCX TMEM100 IL22RA1 ADAM12 HEXA LAMC1 GPM6B NOS2 SLC27A6 ITGA3 POLR2E PEX3 CFTR RSPO3 GTF2H5 CD36 IYD PARM1 C4BPA TTLL1 FBLN2 RRAGD IL17B PI16 EFEMP1 IGFALS CXCL8 MEGF8 FERMT2 F5 CPB2 FLOT2 DHRS3 MS4A12 CTSK ALDH6A1 GPAT4 PM20D1 SLAMF7 SDC2 MSRB1 MGP TRARG1 SH3BP5 DBI MYO1C LRP6 HOGA1 OXCT1 ANXA1 SLC9A2 RETSAT TTC12 SFRP5 LGALS12 ST14 HMCN2 TICAM1 THRB LAYN SLC5A6 GPT ADAMTS20 NID2 TWIST1 PRRX2 KAT2B HP THBS2 ADAMTS2 B3GALT5 ATOH8 PPM1J RSAD2 CALU GPC3 KLB IKBIP TRHDE ECHDC3 PTPN4 SETD7 PPP4R4 CRLF3 STYK1 ME3 H3C6 AIFM2 KIFC3 TMEM139 CYP2U1 UROD ARL14 RBP1 B4GALT6 MRAS EPHB6 VAT1 PHGDH RGCC DKK2 KIAA1217 TST ENDOD1 DHRS4 MECR FAH CCDC80 ZBTB16 TRIM40 HSD17B12 EPS8L3 SLIT1 CYP4B1 ABCC9 CSAD RPA3 CILP ALDOC RILPL2 CYP4V2 FOXP4 COL5A1 TM4SF1 MYO1D DUOX2 CHST4 ITGA2 SLC1A3 NKIRAS1 PRDX2 LVRN PPP1R15A NDUFV1 SDHC TTC36 FABP5 ALDH1L1 MSRB2 GPD1 CD14 ABHD5 DDX60 ITGBL1 TMEM120B PTPRH

Column: spectrum.00717-22-s0002.xlsx-Table_S8-Unnamed_2
Genes (1165): ANKRD55 SPTBN5 DCAF7 PCK2 GSTM3 STK33 CCNA1 SCP2D1 DNAAF6 MDH1B C12orf56 SLC32A1 TEX47 DCST2 MOS AKAP3 NSUN7 EFCAB13 LRGUK ACTL7B PBK LRRIQ4 CIMIP2A POC1A RNF182 CIMIP2C PHYHIP CCNB2 SMKR1 ASRGL1 ANKRD42 SYT16 TUBB4B LEMD3 RHAG SPATA3 DNAAF11 CCDC83 CDC25C C19orf47 TEKT2 CLDN11 NAT2 NT5M TSGA13 INTS6 CSNK1D CREB3L1 PIERCE1 CBY3 IQCF6 BAG6 KDM1A FBF1 FHL5 NCBP1 PAQR5 LYLDT1 GPHN ZC2HC1C FZD3 TFPT TTBK2 CCDC181 GPR19 IFT140 C3orf22 CFAP251 NR6A1 SPATA19 IZUMO1 CXorf66 ECHDC2 LRIF1 CCDC73 CSNK1G2 SPAM1 PGRMC1 OFD1 PRPF40B NME8 TEKTIP1 FTCD ACTRT3 GRM1 CAPZA3 SLC60A2 ACOT13 WBP2NL PCDHB1 ERICH3 PRSS55 PAICS OR10AG1 MED7 PACRGL GAS2L3 CEP55 DAXX ISG20L2 ALAS2 GOLGA1 OR12D3 TPPP2 DYRK4 TKTL1 C16orf90 SSX2IP DCAF17 CST8 RIOK1 GLRA3 EVI5L PCSK4 SLC6A13 CPN1 CIMIP1 EFHB DNAI4 RAB3IL1 DPEP3 PMEPA1 MLH1 UIMC1 TENT5D FBXO24 EFCAB10 SERPINA7 CFH HARS1 RYR2 FBXO15 PROP1 PRSS54 C16orf78 UBE2J1 CPEB1 NUTM1 NICOL1 CCDC62 HMGB4 EN2 ATP1A4 ABCF1 CNN1 DOCK3 TDO2 RANBP9 CFAP96 SPATA32 SYCE2 RFX4 RBM4B LCN15 GTSF1 C1orf87 TNP2 C21orf140 PGP DRC10 CDKN2A PEBP4 ACSM3 CST9L PLEKHG4 TMBIM6 PRND FOXI1 CEP63 TDRD5 SLC36A3 ACTL9 SPATA7 CFAP141 CHRDL2 DNAJB8 WDR88 DET1 NUDT11 MAOB RUFY3 CREM TMIGD3 CIMIP7 SPATA6 BAIAP3 KIF2B TNP1 ENTR1 BTBD16 HASPIN SERPINA5 CCDC121 FAM216A SLC4A10 OR10D3 CCDC183 KCNG3 ZMYND10 DCAF11 ASB5 HEMGN EFHC1 MORN3 NR3C2 HIPK4 SLC9C2 DEFB123 C15orf61 OTOGL GAMT ACAT1 LECT2 TMEM225 CCDC30 CCDC60 CEP57L1 MCHR2 ZNF706 USP44 WBP11 IPO5 FAM186B GJB1 UBQLNL TTLL1 ZCWPW1 CYLC2 CCDC110 SOCS7 PDP1 PRODH2 CFAP43 NME5 OR4K13 TMEM232 DAZL OR4C6 FZR1 CELA2A RNF6 FAM209B SETD9 ADGB C6orf163 CFAP263 NUP155 LRRC23 C11orf65 AZIN2 CCDC122 RB1CC1 ACYP1 LRRC52 CCDC15 RNF215 VRK3 DONSON OR8D1 ZBBX PAF1 WDR31 TUSC3 DCAF1 LDHAL6B CIPC KCTD19 ZNF672 LRRC18 FSCB YOD1 OTUB2 CRTC2 UCHL3 SPACDR ARHGAP36 SYCP1 FBXO43 CCDC116 CFAP300 SETX C9orf43 CCT7 LMNTD1 EFNB3 DZIP1L DCDC2C CNBD2 ZSCAN29 FAM161A TDRD1 PLA2G12B TRIM17 SPATA31H1 SWI5 SNX21 APOH SYNGR4 SPMIP11 INTU STEAP4 EYA2 MYCBPAP SLC39A3 XYLB KRT32 OR5B17 PRMT8 VWCE MAGEB10 MIIP CHRDL1 DAZAP1 HSF2BP TMC7 EIF4H KPNA2 ABCF2 CDK16 TOMM34 TNNI3 TRNAU1AP SELENOV GNL2 TGM1 USP1 CXorf58 ZNF565 TAF7L SPATA4 TMEM247 CDKL4 OR9G4 FBXW9 NOX4 SFMBT1 SPATA24 HUWE1 C20orf96 LYZL4 ZNF232 QDPR CPOX CYREN LAMB2 RUVBL2 SPMIP3 COX8C ACP2 SUN3 SPAG4 GGPS1 LHX4 PAFAH1B1 PMFBP1 MTF2 SLC38A4 PLA2G4D ATP8B3 BECN1 MC4R FAM187B IP6K1 TMEM217 DNPH1 C17orf67 ACSBG1 UBR7 KCMF1 CIB4 NUP43 CDKL3 SBNO1 RBM7 SLC44A5 ETFB IQCF5 CCDC9B WDR12 SPMIP6 GRIP1 DNAL1 CCDC175 C1orf94 YY2 GOSR1 ARL2BP PRSS50 TDRKH RBP4 LRIT1 ZAR1 TEX38 MKRN1 SORD ODF1 TEX101 CNTLN RNF139 FAM184A CCDC81 SLC25A4 TRIM29 GRHPR ZIC2 DRC2 CRISP2 BRME1 BRD8 HEYL STAT4 CHADL NKAPL YBX3 UPF3A CEP83 CEP70 C6orf118 STMN1 DNAH8 CFAP276 KIF27 C11orf91 LETM2 NLRP13 RAB11FIP4 PAPOLB TMEM89 SPINK2 NRM ELF5 CCDC17 TRIM69 DDHD1 ZIC4 POLR3G SLC12A5 BPIFA1 CCHCR1 UBE2U CCDC88A SLC37A4 UBE3B SLC4A8 MEIOC C18orf63 ETFA DRC8 SPACA1 TIGD3 THY1 GARIN1B CEP78 MLLT10 PAGE2B DNAJC18 DNAJB13 SUGT1 MAP7D2 GARIN3 NEK2 RIBC1 WEE2 CNGB1 ADCY10 LYAR ENPP5 EME1 PAGE3 PPP1R36 THOC1 GRIK5 CCDC77 OTX2 LZTFL1 TMEM202 KIF25 KIF2C TMEM9B RGS22 CEP43 ABCB9 CETN1 DNAJA4 CD151 RPGR HSF2 OR52L1 CCDC159 G2E3 CCDC160 MED8 HSPA4L MEIG1 CEP152 AK3 CCT8L2 RPL10 AGBL5 KIF5C FMO3 SNRPC ADAM18 ACTL6B UBXN10 MPP1 CSTL1 TEX36 SPINK7 IGF1 LUC7L VHLL MAGEB3 NUPR2 CCDC138 GRIN2B PIWIL1 SPAG8 ANKAR FAM178B IFT57 B4GALNT1 CFAP107 KLHDC3 HPD SLC10A5 CFAP100 PPP3R2 CBR4 OR11H7 FGFR1 CFAP58 TULP2 SNU13 FCGR1A CPVL PSMC3IP USP7 GPR179 TSACC CCDC42 AQP5 CCNE1 SNTB2 CFAP57 CRLS1 USP26 SERPINF2 HFM1 CATSPERD ZNF200 SPACA3 CILP2 IFT22 NRDC AP2A1 PBLD EIF1AX FAM216B SLC9B1 TCL1A ARPP21 IQCF1 WNT3 H2AP C8orf48 THBS2 CIMAP2 SPMIP10 ADAD1 AHCTF1 ASB15 SPAG6 MRAP2 ANTXRL H2BC1 PHTF1 MCMDC2 CCNB1IP1 ACRV1 CEP290 OSBPL10 SYCP2 AFM PDILT YJU2B LACTB2 CAPN3 TTLL5 C2orf78 SPEF2 ACSBG2 SCNM1 ZNF451 SCCPDH CFAP161 FKBP6 GNPAT WDR49 CCDC70 SPACA4 NUP153 ACSM4 TRAF3 RNF17 TMEM278 SYCE1 ANKRD35 OR11H4 PRSS21 LRRC56 HSD17B10 TTC6 SMPD2 POLN OR5AR1 TDRD9 HTR3B MPHOSPH9 RAD51AP2 RNF151 DYDC1 SPEM2 BPIFA3 DNAH10 CDKN3 MSH4 ADAM21 SNAPC1 GPC2 PITPNB ASB8 IZUMO3 MRPS18B CCL5 USP50 TSSK1B PPM1E ESCO2 ACTL10 IFT56 USP12 SIRPD HLTF ARMH2 OR4N5 DNAI2 PPM1D CEP164 ANGPTL3 POMT2 CHAF1A NTMT1 LRRC63 NASP FAT2 NAP1L4 PPIL6 CLIP4 CC2D2B CCDC185 BNIPL EFHC2 PPP1R42 SNRPD1 MEA1 TBL2 RWDD2A SULT4A1 RCL1 IQCF2 ECT2L TKTL2 DAW1 HSPA2 NAPB POMT1 AK1 IHO1 SLC10A6 CCDC172 RPTN KRT82 EZH2 ANKRD45 TEX11 FBXO7 CATSPERB ANKRD7 CLGN DDX39A TSSK6 TMEM270 TRAPPC11 ZFAND4 NOX3 FANCD2 PSMA8 OR52E4 SEPTIN14 AK7 PTGIS ENTHD1 HHAT CCDC39 TEX29 LRRC71 SYCE3 ATAD2 PP2D1 CEP85L HDGFL1 TSSK3 PASK DNMT3B SLC6A15 SLC22A16 FAM81B APTX SCML2 SLCO6A1 ELOF1 LRRIQ1 TEX46 SRSF12 REC8 OAZ3 ENO4 TEX26 IQCF3 FTMT CIMIP4 SPATA17 ZMYND15 ZC3H11D SPMAP2 SPEM1 F13B GDAP1L1 GPAT2 IL17REL RUNDC3A ADAM2 DGKH PPEF1 ACTL6A NCOA5 SEL1L2 FOXJ1 CAMKV CENPP CASQ2 ADAM29 FGF14 MAK SMCP RXYLT1 CLDN14 UBXN6 MTRFR TEKTL1 SUGP2 ENAH PIH1D2 ROPN1L RSPH3 WDR93 DEFB119 SPPL2C IQCE PTPN20 DNAJC21 MTNAP1 TEKT3 ODF4 OTC OR8D2 DNALI1 TDRD6 CCDC180 FXR1 GAPDHS ABLIM2 OR6N1 C2orf42 RFC4 C1orf167 CHRAC1 RHOXF1 KAT7 KASH5 CSNK2B KIFAP3 CIMAP1B PROK2 IZUMO4 TSNAXIP1 ICA1L CAPN11 PPM1G REDIC1 RABEPK PLAAT5 CALR3 TEKT1 LMNTD2 SPAG5 TERB2 SMCO2 TEX15 DYDC2 PKD2L1 EFCAB3 DMC1 TMEM116 GPR161 ODAD4 TSPAN16 SYT8 RPAP2 PDE10A KRT1 ASGR1 CD209 LDHC P3H3 IFT74 DESI2 DRC1 CLHC1 F2 DESI1 MEIKIN ZNF226 CAVIN3 MLF1 ACRBP FANK1 CFAP95 SPMIP8 LRRC74A CDCA2 GLYCTK SNUPN S100PBP CFAP298 IPO4 ATP6V1E2 CFAP210 ARMC2 LCAT NCBP2L MORN5 IRAK1BP1 DPY19L2 OSBP2 FMR1NB CEBPZ LRRC34 CYLC1 PLK4 RAD18 FAM170A KLK4 ELSPBP1 BCAP29 THAP6 DDX53 TEX14 LRRC27 WNT7B TLK2 RANBP1 FAM170B PLAC8L1 PABIR3 TFIP11 ERICH6 RRP1B PRADC1 PGAM2 ACTRT2 DPP8 ZDHHC12 HACD3 LRP2BP CFAP184 GGNBP2 ARMC3 ARIH2 PIWIL2 ADAM32 ZPBP DRC11L SLC22A14 RPE65 CIBAR1 ZC2HC1B NUP133 KIZ CCDC136 PHB2 TRIM13 TSKS EFCAB5 ANKEF1 HORMAD2 CEP41 LY6G5C BBOF1 CATSPER2 RBM46 OPTC TEX2 NR2E1 MNS1 PHF7 CAMLG KCNU1 MASP1 VCF1 CCDC112 AP2B1 ZDHHC22 SPMIP9 SLC25A13 ZNHIT6 HAO1 CEP135 PCYT1B GRK4 TMEM260 HGFAC NUP62CL PHF1 STK31 GK2 DDX28 LRRC36 RNF32 GLIPR1L1 CFAP126 ODF2 SPATA21 HSPB9 NRARP TSSK4 TTI2 SLC25A31 GLE1 TMEM63C LEMD1 BCL2L14 MMP20 HGD SLC26A8 C19orf67 ADAM30 POC5 AQP11 NIM1K LTBP3 SPZ1 GFER LCA5L ZNRF4 CFAP70 PRSS58 IZUMO2 PFKFB2 DPCD CETN2 TTC23 DNAAF8 COIL GNL1 MS4A5 INSL6 CAPS2 ABCB5 WFDC3 SGSM2 HORMAD1 CFAP91 TNKS TSPAN6 CCIN FSCN3 EFCAB11 SF3A3 DNAAF4 DECR1 GDF2 KLF17 IL1RAP C5orf52 CBY2 SF3B4 M1AP RFX8 NTF3 CCER1 CEP85 SDSL PNLIPRP3 TSGA10 CT83 DDI1 PANK2 FREY1 ZC3H14 NFXL1 IQUB FNDC8 DHX30 FANCI C1orf141 WDR48 TESMIN GSTO1 VNN1 TPH2 CATSPER4 DDX20 NPHP1 SVOPL ZDHHC3 TPM1 ZSWIM2 MMEL1 CCDC89 LIPI SV2B ACE KIF15 CEP126 SPATA46 FLACC1 RAD21L1 IMPG1 CCDC38 FAM221B LRRD1 GARIN5A SOD1 MYL5 CFAP68 H1-7 NOXRED1 TEX44 FATE1 TSHB MRPL38 RANBP17 RAP1GDS1 WDR20 ARV1 CSMD1 TTPA GKAP1 CFL2 DCAF10 ACOX2 C10orf90 CIMIP6 ENKD1 C12orf60 VLDLR SKOR2 MYOZ1 SPACA5 PPM1J TMCO5A PNLDC1 TMEM86A CXorf65 PDCL2 GARIN2 HSD11B1 GSTK1 TLCD3A TMEM138 DDX43 TRIM37 CERS3 TAF1B PPP2R2B GLIPR1L2 HUS1 C10orf71 CFAP36 CDKN2D AARD HSF5 DNAJC5B RGSL1 FAM229B AKAP19 ART3 SH3GL3 C1orf174 CCDC158 CEP20 SLC39A4 ZNF804B CFAP45 LUZP4 ARMC12 ACTRT1 SPATA25 OR10V1 RNF19B AGBL3 PLCZ1 TRIM36 YPEL1 CHCT1 PRDX4 TDRD7 SRPK2 MEGF11 OTUD6B ATF7IP2 OR1J1 GORASP1 PSME3 TMEM239 RNF138 REEP2 FKBPL NIPSNAP1 MRO SLC25A33 KDM5B C18orf54 CCDC196 ANKRD60 CCDC63 HSD17B3 GTF2H1 BOLL RAE1 KNSTRN APOC4 CEP76 ARL9 PDE7A SPATA45 MORN2 ZNF396 GALNTL5 ZNF165 ACTL7A ARIH1 BAG5 OR5V1 MCF2 ODAD1 SGO2 DRC9 C16orf86 STPG4 CCDC152 SIGLEC15 SPA17
